Paper: PMC5594519
Gene lists read by software from the paper's tables and supplementary files (Rummagene). Names were converted to human gene symbols, whatever the organism studied; row order is not kept.

Column: 12864_2017_4119_MOESM1_ESM.xlsx-GSE25724-Unnamed_1; 12864_2017_4119_MOESM1_ESM.xlsx-GSE30803-Unnamed_1
Caption: (FDR) procedure [32]. Genes were considered differentially expressed in comparisons at an FDR of **1**  Analysed datasets. (XLSX 61 kb)
Genes (7): SLC39A1, SLC39A6, SLC39A9, SLC39A2, SLC39A8, SLC39A4, SLC39A14

Column: 12864_2017_4119_MOESM1_ESM.xlsx-GSE38642-Unnamed_1; 12864_2017_4119_MOESM1_ESM.xlsx-EGAS00001000442-Unnamed_1
Caption: (FDR) procedure [32]. Genes were considered differentially expressed in comparisons at an FDR of **1**  Analysed datasets. (XLSX 61 kb)
Genes (13): SLC39A2, SLC39A14, SLC39A5, SLC39A12, SLC39A4, SLC39A3, SLC39A11, SLC39A6, SLC39A13, SLC39A8, SLC39A1, SLC39A10, SLC39A9

Column: 12864_2017_4119_MOESM1_ESM.xlsx-GSE20966-Unnamed_1; 12864_2017_4119_MOESM1_ESM.xlsx-E-MTAB-463_and_E-MTAB-465-Unnamed_1; 12864_2017_4119_MOESM1_ESM.xlsx-RNA-seq_Bramswig_et_al-RNA-seq_Bramswig_et_al
Caption: (FDR) procedure [32]. Genes were considered differentially expressed in comparisons at an FDR of **1**  Analysed datasets. (XLSX 61 kb)
Genes (14): SLC39A8, SLC39A7, SLC39A5, SLC39A13, SLC39A9, SLC39A4, SLC39A3, SLC39A11, SLC39A2, SLC39A1, SLC39A14, SLC39A6, SLC39A12, SLC39A10

Column: 12864_2017_4119_MOESM2_ESM.docx-0-Gene
Caption: Probe Library (UPL) assay design tool (Roche). Assay designs are provided within Additional files **2**  Designs for human qPCR assays undertaken. (DOCX 12 kb)
Genes (16): SLC39A5, SLC39A1, SLC39A2, SLC39A11, SLC39A10, SLC39A13, SLC39A14, GAPDH, SLC39A9, SLC39A6, SLC39A12, UBC, SLC39A3, SLC39A7, SLC39A4, SLC39A8
